Paper: PMC12271104
Gene lists read by software from the paper's tables and supplementary files (Rummagene). Names were converted to human gene symbols, whatever the organism studied; row order is not kept.

Column: fimmu-16-1597776.nxml-Table_1-Gene
Genes (10): RIGI, APOE, CX3CR1, CD86, ISG15, HPRT1, CH25H, P2RY12, IL6, RAF1
